Paper: PMC4391141 (part 3 of 3)
Gene lists read by software from the paper's tables and supplementary files (Rummagene). Names were converted to human gene symbols, whatever the organism studied; row order is not kept.

Column: 13567_2015_172_MOESM10_ESM.xls-Additional_file_10-Unnamed_8
Genes (2224): ABAT, ABCA1, ABCB7, ABCB9, ABCC10, ABCC5, ABHD13, ABHD3, ABHD6, ABR, ABTB1, ACER2, ACOX1, ACSBG1, ACSL1, ACSL4, ACTA1, ACTG1, ACTR1A, ACTR2, ACTR8, ACVR1, ACVR1B, ACVR1C, ACVR2A, ADAM19, ADAMTS18, ADAMTS3, ADAMTS4, ADAMTS5, ADAMTS6, ADAMTS8, ADAMTSL3, ADAT2, ADCY1, ADCY2, ADCY3, ADCY9, ADGRB1, ADGRF5, ADGRL1, ADGRL2, ADGRL3, ADIPOR2, ADM, ADRB2, ADRB3, AEBP2, AFF3, AFF4, AGFG1, AGL, AGO1, AGO2, AGO3, AGO4, AHCTF1, AHCYL2, AHI1, AJAP1, AKAP1, AKAP11, AKAP6, AKAP7, AKIRIN2, AKT3, ALPK3, AMER2, AMFR, AMMECR1L, AMOTL2, AMPH, AMT, ANGEL1, ANGPTL2, ANK1, ANK2, ANK3, ANKFY1, ANKRD28, ANKS4B, ANLN, ANO3, ANPEP, ANTXR2, ANXA2, AP1S1, AP1S2, AP2A1, AP3M1, AP3S1, APBB3, API5, APLN, APLP2, APP, APPBP2, APPL1, AQP4, ARCN1, ARFGAP2, ARFIP1, ARHGAP12, ARHGAP20, ARHGAP21, ARHGAP5, ARHGDIA, ARHGEF12, ARHGEF15, ARHGEF17, ARID1A, ARID1B, ARID2, ARID3B, ARID4B, ARIH2, ARK2C, ARK2N, ARL1, ARL6IP1, ARL8B, ARMC1, ARMC8, ARMCX3, ARNT, ARPC5L, ARPP19, ARPP21, ARRDC3, ARRDC4, ARSJ, ASAP1, ASB1, ASB13, ASB6, ASB9, ASF1A, ASH1L, ASIC1, ASPH, ATAT1, ATF7IP2, ATG14, ATL2, ATOH8, ATOSB, ATP10D, ATP11A, ATP1A3, ATP1B4, ATP2A2, ATP2B2, ATP5PB, ATP6AP2, ATP6V1F, ATP6V1G1, ATP8A2, ATP8B1, ATP9A, ATPAF1, ATRX, ATXN1, ATXN2, ATXN3, AUTS2, AWAT2, AXIN2, AZIN1, B3GALT2, B3GNT2, B4GALT1, B4GALT5, B4GALT6, BACE1, BACH1, BACH2, BAG5, BAK1, BAP1, BAZ1B, BAZ2A, BAZ2B, BCAS2, BCAT2, BCL11A, BCL11B, BCL2, BCL2L1, BCL2L11, BCL2L2, BCL6, BCL7A, BCL9, BCLAF3, BCORL1, BCR, BDNF, BEGAIN, BEND3, BET1, BEX4, BHLHE41, BIN3, BIRC6, BIVM, BLCAP, BLOC1S6, BMI1, BMPR1A, BMPR2, BMX, BNC1, BNC2, BPNT2, BRCA2, BRD3, BRMS1L, BRPF1, BRWD1, BSDC1, BSN, BTAF1, BTBD3, BTF3, BTG2, BTG3, BTRC, BZW1, BZW2, C11orf24, C17orf58, C1GALT1, C1QTNF1, C1orf21, C6orf62, C9orf152, CA10, CAB39, CABP7, CACFD1, CACNA1C, CACNA1D, CACNA1I, CACNA2D1, CACNB1, CACUL1, CADM1, CADM4, CALD1, CALM1, CALM3, CALN1, CALU, CAMK2A, CAMK2D, CAMK2G, CAMSAP1, CAMSAP2, CAND1, CAP1, CAPN6, CAPZA2, CARD10, CARMIL3, CASC3, CASK, CASKIN1, CASP3, CASR, CBFA2T3, CBL, CBLN4, CBX4, CBX7, CC2D1B, CCDC117, CCDC141, CCDC178, CCDC186, CCDC28A, CCDC47, CCDC6, CCKBR, CCM2L, CCN4, CCNC, CCND1, CCND2, CCNE1, CCNJ, CCNJL, CCNT2, CCNY, CCR7, CCSER2, CCT5, CD164, CD200R1, CD28, CD2AP, CD47, CD69, CDC25A, CDC34, CDC37L1, CDC42, CDCA4, CDCA7L, CDH10, CDH11, CDH22, CDH6, CDIN1, CDIP1, CDK14, CDK16, CDK17, CDK19, CDK5R1, CDK6, CDKN1B, CDKN1C, CDR2, CDR2L, CDS2, CDV3, CDYL, CEACAM6, CEBPA, CEBPB, CELF1, CELF2, CELF6, CELSR2, CEMIP, CEMIP2, CEP120, CEP164, CEP350, CEP41, CEP44, CEP85, CERCAM, CERS5, CERS6, CFAP206, CFL2, CGN, CGNL1, CHAC1, CHD4, CHD7, CHD9, CHEK1, CHFR, CHKB, CHMP7, CHORDC1, CHP2, CHPF, CHPT1, CHRAC1, CHRD, CHRNE, CHST11, CIC, CITED2, CLASP2, CLASRP, CLCN4, CLCN5, CLDN11, CLDN12, CLDN2, CLEC12B, CLIC4, CLIP4, CLOCK, CLP1, CNEP1R1, CNIH2, CNN3, CNNM1, CNNM4, CNOT6, CNOT6L, CNTFR, CNTN4, COBLL1, COG3, COIL, COL12A1, COL14A1, COL15A1, COL19A1, COL1A1, COL1A2, COL24A1, COL2A1, COL3A1, COL4A1, COL4A2, COL5A2, COMMD10, COPS2, COPS7B, COPS8, CORO1C, CORO2A, CORO2B, COX19, CPA4, CPD, CPEB1, CPEB2, CPEB3, CPEB4, CPM, CPNE6, CPOX, CPSF6, CPXCR1, CRACR2B, CRB2, CREB1, CREB3L2, CREB5, CREBRF, CRH, CRIM1, CRKL, CRY1, CRY2, CSDE1, CSF1, CSGALNACT1, CSMD1, CSMD3, CSNK1G1, CSNK1G3, CSNK2A1, CTCF, CTDSPL2, CTNNBIP1, CTNND2, CTNS, CTSC, CTSS, CUL2, CUL3, CUL5, CX3CL1, CXCL3, CXCL6, CXXC5, CYB5D1, CYBB, CYP19A1, CYP26B1, CYP46A1, CYTH1, CYTH3, CYYR1, DAAM1, DAB2IP, DACH1, DACT1, DAG1, DAGLA, DAZAP1, DAZAP2, DCAF7, DCBLD2, DCLK1, DCLRE1B, DCP2, DCPH1, DCUN1D3, DCX, DDI2, DDIT3, DDIT4, DDX1, DDX19A, DDX19B, DDX3X, DDX3Y, DENND2B, DENND5A, DENND6A, DHX57, DIAPH2, DICER1, DIPK2A, DIS3L2, DIXDC1, DLC1, DLG2, DLGAP2, DLL1, DLL4, DLST, DMBT1, DMD, DMTF1, DMTN, DMXL1, DNAJB12, DNAJB5, DNAJB9, DNAJC30, DNAJC5, DNER, DNMT1, DOC2A, DOCK11, DOCK3, DOCK4, DOCK9, DOK4, DOLPP1, DORIP1, DPF1, DPF2, DPP10, DPP3, DPP4, DPY19L3, DPY30, DPYD, DPYSL3, DRAM2, DRD1, DSC2, DSC3, DSCAML1, DTNA, DTX2, DUS1L, DUS2, DUSP1, DUSP10, DUSP16, DUSP4, DUSP6, DUSP9, DVL3, DYNC1I1, DYNC1LI2, DYNC2H1, DYNLL2, DYNLT3, DYNLT5, DYRK1A, DYRK1B, DYRK2, DZIP1, E2F3, E2F5, E2F6, E2F7, EAF1, EBF2, EDA, EDAR, EDEM1, EDEM3, EEF2K, EFHD2, EFNA1, EFNA3, EFNB2, EFNB3, EGLN1, EGR2, EGR3, EHHADH, EIF1AD, EIF2A, EIF2S1, EIF3A, EIF4A2, EIF4B, EIF4EBP1, EIF4G2, EIF5, EIF5A2, EIF5B, ELAVL2, ELAVL3, ELF2, ELL, ELMOD1, ELOC, ELOVL4, ELOVL6, ELP1, EML4, EMX2, EN2, ENAH, ENPEP, ENTPD3, ENTPD4, EOGT, EPAS1, EPB41L4B, EPC2, EPG5, EPHA1, EPHA3, EPHA4, EPHA7, EPHB2, EPM2A, EPM2AIP1, EPN2, EPS15, EPS8, ERBB3, ERC2, ERCC6, EREG, ERG, ERGIC2, ERLIN1, ERLIN2, ERRFI1, ESR1, ESRRG, ETF1, ETNK1, ETNK2, ETS1, ETV6, EVA1A, EVI5, EXOC5, EYA1, EZH1, EZR, F13A1, F2RL1, FADS1, FAM107B, FAM110B, FAM131B, FAM133B, FAM135A, FAM13B, FAM204A, FAM234A, FAM53B, FAM76B, FAM78A, FAM81A, FAM8A1, FAR1, FARP1, FASLG, FASTKD3, FBN1, FBN2, FBXL12, FBXL7, FBXO11, FBXO21, FBXO30, FBXO33, FBXW11, FBXW4, FBXW7, FCHO2, FCHSD1, FCHSD2, FCRL2, FERMT2, FEZ2, FGF11, FGF2, FGF5, FGF7, FGF9, FGFR1, FHIP2B, FHL1, FHL2, FHL3, FIGN, FLI1, FLOT2, FMNL3, FMR1, FN1, FNBP1L, FNBP4, FNDC3A, FNDC3B, FOS, FOSB, FOXG1, FOXJ3, FOXK2, FOXN2, FOXS1, FRAS1, FREM2, FRMD4A, FRY, FSCN1, FSD1L, FSTL4, FUBP3, FUT4, FXR1, FXR2, FZD10, FZD4, G0S2, G3BP2, G6PC2, GAB2, GABBR2, GABPA, GABRA4, GABRB2, GABRR1, GAD1, GADD45A, GALE, GALNT1, GALNT14, GALNT15, GALNT2, GALNT3, GALNT7, GAN, GAP43, GARRE1, GAS7, GATA2, GATA4, GATA6, GATAD1, GATAD2B, GATM, GCLM, GCNT4, GDAP1L1, GDF10, GDF11, GDF6, GDPD1, GEM, GFPT2, GGA3, GHITM, GHR, GID4, GIPC1, GIT2, GK5, GLI3, GLRX5, GLUD1, GLUD2, GLYR1, GMEB2, GMFB, GNAI3, GNAL, GNB1, GNB3, GNG5, GNPTAB, GNS, GOLGA1, GOLGA3, GOLGA4, GOLGA7, GOLGA8A, GOLGA8B, GOLT1B, GORASP2, GPATCH8, GPBP1L1, GPC4, GPC6, GPD1L, GPM6A, GPR137, GPR158, GPR161, GPR180, GPR26, GPR63, GPRASP3, GPX7, GRAMD2B, GRHL1, GRIA3, GRIK2, GRIN1, GRM6, GSKIP, GTF2E1, GTF2H1, GTF2I, GTPBP10, GTPBP2, GYS1, H2AZ1, H2AZ2, H3-3B, HAND1, HAND2, HAPSTR1, HAS2, HAS3, HCN1, HCN4, HDAC7, HDAC9, HDHD2, HECTD2, HELZ, HERC2, HERPUD2, HEY1, HHIP, HIC2, HIGD1A, HINFP, HIPK1, HIPK3, HIRA, HIVEP1, HIVEP2, HLF, HMBOX1, HMGA1, HMGA2, HMGB3, HMGCR, HNF1B, HNRNPC, HNRNPD, HNRNPF, HNRNPH2, HNRNPH3, HNRNPK, HNRNPU, HOMEZ, HOXA1, HOXA10, HOXA3, HOXA5, HOXA7, HOXA9, HOXB3, HOXB5, HOXB6, HOXB7, HOXB8, HOXC11, HOXC6, HOXC8, HOXD1, HOXD8, HS3ST1, HS3ST4, HSP90B1, HSPA4L, HSPA9, HSPB8, HSPG2, HTR4, HTR7, HYCC2, ID4, IER3IP1, IGDCC3, IGDCC4, IGF1, IGF1R, IGF2BP1, IGF2BP2, IGF2BP3, IGF2R, IGFBP5, IKBKB, IKBKE, IKZF2, IKZF4, IL10, IL11, IL13, IL16, IL1RAPL1, ING5, INHBB, INO80, INPP4A, INPP5A, INSIG1, INTS2, INTS8, IPPK, IQGAP1, IQSEC2, IRAK1, IRF2BPL, IRF4, IRS2, ISCU, ISL1, ITGA11, ITGA2, ITGA5, ITGA9, ITGAV, ITGAX, ITGB3, ITGB8, ITPK1, ITPKB, ITPR1, ITPRID2, ITSN2, JADE2, JAG1, JAKMIP2, JAZF1, JOSD1, JPH3, KANK1, KAT2B, KAT6A, KAT7, KATNBL1, KBTBD2, KBTBD8, KCNA6, KCNAB1, KCNC2, KCNJ2, KCNK10, KCNMA1, KCNN3, KCNN4, KCNS3, KCNT2, KCTD1, KCTD12, KCTD15, KCTD17, KCTD21, KCTD8, KDM2A, KDM2B, KDM3A, KDM4C, KDSR, KHDRBS1, KIAA0232, KIAA0319, KIAA1328, KIF1B, KIF20A, KIF21A, KIF23, KIF5A, KIF5B, KIF5C, KL, KLC2, KLC4, KLF10, KLF11, KLF12, KLF13, KLF2, KLF4, KLF9, KLHL14, KLHL24, KLHL28, KLHL42, KLRD1, KMT5A, KMT5B, KPNA3, KPNA4, KRT1, KRTAP11-1, KRTAP4-4, KSR2, LACTB, LAMC1, LARP4, LARP4B, LATS2, LBH, LBR, LBX1, LCOR, LCORL, LDLR, LDLRAD4, LEPR, LFNG, LGR4, LHFPL2, LHFPL6, LIFR, LIMD2, LIN28A, LIN28B, LIN54, LITAF, LLGL1, LMAN2L, LMBR1L, LMO7, LMTK2, LNPEP, LONRF1, LOXL1, LOXL3, LPAR1, LPCAT3, LRATD2, LRCH2, LRFN5, LRIG1, LRIG2, LRIG3, LRP12, LRP1B, LRP2, LRP4, LRP6, LRP8, LRRC10, LRRC14, LRRC15, LRRC41, LRRC55, LRRC8E, LRRFIP1, LRRFIP2, LRRN3, LRRTM2, LSM11, LSM12, LSM14A, LTN1, LUC7L, LURAP1L, LUZP1, LYPD6, LYPLA2, M6PR, MACIR, MADD, MAFB, MAGT1, MAMDC2, MAN1B1, MAN1C1, MAN2A1, MANEA, MAP2, MAP2K1, MAP2K4, MAP2K6, MAP2K7, MAP3K10, MAP3K11, MAP3K20, MAP3K3, MAP3K4, MAP3K5, MAP3K7, MAP3K9, MAP4K3, MAP4K4, MAP6, MAP7, MAPK6, MAPRE1, MARCHF2, MARCHF3, MARCHF9, MARCKS, MARF1, MARK1, MASP1, MAT2A, MATR3, MAX, MBNL1, MBOAT2, MCL1, MCOLN3, MDFI, MDGA1, MDGA2, MECP2, MED12L, MED13, MED13L, MED15, MED26, MEF2D, MEGF6, MEIS2, MEOX2, METTL2B, MEX3C, MFAP4, MFAP5, MFHAS1, MFN1, MGA, MGAT4A, MGLL, MIA3, MICU1, MIEF1, MIER1, MIER3, MINDY2, MIPOL1, MITF, MKNK2, MLC1, MLEC, MLF2, MLLT10, MMD, MMP15, MMS22L, MNT, MOAP1, MOB1B, MOB3B, MOB4, MORC3, MORF4L1, MORF4L2, MORN4, MOSPD1, MPPED2, MPRIP, MPZL1, MREG, MRPL19, MRPS16, MRPS6, MSI1, MSL2, MSN, MTF1, MTFR1, MTFR1L, MTMR3, MTMR4, MTPN, MTRES1, MTSS1, MTUS1, MXD3, MXD4, MYB, MYCBP2, MYEF2, MYLIP, MYLK, MYO18A, MYO1B, MYO1F, MYO5A, MYRIP, MYT1, MYT1L, N4BP1, NAA15, NAA25, NAA30, NAA50, NAB1, NAIF1, NAP1L5, NAPEPLD, NAV1, NAV3, NBR1, NCAM2, NCAN, NCOA1, NCOA2, NCOA3, NCOA6, NCOR2, NCS1, NDFIP1, NDRG4, NDST1, NDST2, NDUFA5, NEBL, NECAP1, NECTIN1, NEDD1, NEFH, NEFM, NEGR1, NEXMIF, NF1, NFASC, NFAT5, NFATC3, NFE2L1, NFIA, NFIB, NFIX, NGEF, NHS, NID2, NIN, NIPA1, NKIRAS2, NKX2-3, NLK, NME4, NME6, NME7, NOCT, NOG, NOMO1, NOMO3, NONO, NOTCH1, NOVA1, NOX4, NPAS2, NPAS4, NPEPL1, NPR3, NPTN, NPTX1, NR1D1, NR2C2, NR2C2AP, NR3C1, NR4A2, NR4A3, NR5A2, NRARP, NRAS, NRBP1, NRCAM, NRK, NRP1, NRP2, NRXN1, NSD2, NSF, NSG1, NSMAF, NSMCE2, NSMF, NTF3, NUDT4, NUFIP2, NUMBL, NUP153, NUP210, NUP50, NXPE3, NXPH1, NXT2, NYAP1, OAZ2, OLFML1, OLFML2A, OLIG3, OLR1, ONECUT2, OPA1, OPRM1, OSBPL11, OSBPL3, OSBPL9, OSMR, OSTM1, OTUB1, OTUD4, OTX1, OTX2, OXR1, OXSR1, P2RY1, P2RY13, PACSIN1, PAFAH1B1, PAG1, PAK1, PAK1IP1, PAK5, PAK6, PALM2AKAP2, PALS1, PAN2, PAPOLA, PAPOLG, PAPPA, PAPSS1, PARD6B, PARM1, PARP11, PARP14, PARPBP, PAX3, PAXBP1, PBX3, PBXIP1, PCDH1, PCDH10, PCDH11X, PCDH11Y, PCDH9, PCDHA1, PCDHA10, PCDHA11, PCDHA12, PCDHA13, PCDHA2, PCDHA3, PCDHA4, PCDHA5, PCDHA6, PCDHA7, PCDHA8, PCDHA9, PCDHAC1, PCDHAC2, PCDHB5, PCGF3, PCGF5, PCGF6, PCMT1, PCMTD1, PCNP, PCSK2, PCSK7, PCTP, PDCD4, PDE10A, PDE3A, PDE5A, PDGFB, PDGFRA, PDIA3, PDIA6, PDIK1L, PDK4, PDLIM5, PDPR, PDS5B, PDZD2, PDZD4, PEDS1-UBE2V1, PENK, PER2, PEX12, PEX13, PFKFB2, PGM2L1, PGRMC1, PHACTR3, PHC2, PHETA2, PHF20, PHF20L1, PHF3, PHF6, PHF8, PHLPP2, PHOX2B, PHTF2, PHYHIPL, PID1, PIGA, PIK3AP1, PIK3R1, PIK3R3, PIKFYVE, PIM1, PIP4K2B, PIP4P2, PISD, PITPNA, PITX2, PKD1, PLA2G15, PLA2G3, PLAA, PLAG1, PLAGL2, PLCB2, PLCB4, PLCL1, PLCXD3, PLEKHA1, PLEKHA6, PLEKHG4B, PLEKHG6, PLEKHH1, PLEKHO1, PLK2, PLOD1, PLPP1, PLPP3, PLPP6, PLS3, PLXNA1, PLXNA2, PLXND1, PMP22, PNKD, PNN, PNPLA6, PODXL, POGLUT1, POGZ, POLH, POLK, POLR3D, POLR3F, POM121, POMT2, POPDC1, POPDC2, POU3F2, PPARGC1A, PPAT, PPCS, PPFIBP1, PPIP5K2, PPM1B, PPM1D, PPM1E, PPM1F, PPM1L, PPME1, PPP1CB, PPP1CC, PPP1R11, PPP1R12A, PPP1R12B, PPP1R12C, PPP1R15B, PPP1R16B, PPP2CA, PPP2R2C, PPP2R3A, PPP2R5C, PPP2R5E, PPP3CA, PPP3CB, PPP4R3A, PPP6C, PPP6R2, PPP6R3, PPTC7, PRDM1, PRDM13, PRDM16, PRDM2, PRDM4, PRICKLE2, PRKAA1, PRKACB, PRKAR2A, PRKAR2B, PRKCE, PRKRA, PRMT8, PROSER1, PRP4K, PRPF38B, PRR27, PRRX1, PRTG, PRX, PSD3, PSG1, PSIP1, PSKH1, PSMA2, PSMD3, PSME3, PSME4, PTBP2, PTBP3, PTCH1, PTEN, PTGER4, PTGFR, PTGR3, PTH, PTHLH, PTP4A2, PTPN18, PTPN3, PTPRD, PTPRE, PTPRF, PTPRO, PTPRU, PTPRZ1, PUDP, PUM2, PURA, PURB, PWWP3B, PYM1, QKI, QRICH1, QSER1, R3HDM1, RAB10, RAB11FIP2, RAB11FIP4, RAB14, RAB15, RAB21, RAB23, RAB34, RAB35, RAB39B, RAB3D, RAB40C, RAB6B, RABIF, RABL6, RAC1, RAD21, RAD23B, RAE1, RALBP1, RALYL, RANBP10, RANBP17, RANBP2, RANBP9, RAP1B, RAP2A, RAP2C, RAPGEF5, RAPGEFL1, RASGEF1B, RASGRP1, RASL10B, RAVER2, RB1, RBBP5, RBBP6, RBM24, RBM26, RBM38, RBM47, RBM6, RBM7, RBPMS2, RBSN, RCBTB2, RCC2, RCHY1, RCVRN, RDH10, RDX, RECK, REEP1, RELCH, RELN, RET, RETREG3, REV1, REV3L, RFX1, RFX6, RFX7, RFXANK, RGS13, RGS16, RGS3, RGS4, RGS7BP, RHNO1, RHO, RHOA, RHOQ, RHPN2, RIC8B, RICTOR, RIMS1, RIOK3, RIT1, RLIM, RMND5A, RND3, RNF11, RNF111, RNF121, RNF125, RNF138, RNF141, RNF144B, RNF186, RNF19A, RNF2, RNF217, RNF38, RNF4, RNF44, RNF7, RNGTT, RO60, ROBO1, ROBO2, ROCK2, RORC, RPA1, RPL37, RPS6KA3, RPS6KA5, RPS6KB1, RPUSD2, RPUSD3, RRAGB, RSAD2, RSBN1, RSPO2, RSPO3, RTF1, RTKN2, RTL3, RTL6, RTL9, RTN4IP1, RUFY3, RUNX1T1, RYBP, S100A2, S100A7A, S100PBP, S1PR1, S1PR3, SALL1, SAMD10, SARM1, SATB2, SCAF11, SCAF8, SCAMP1, SCARB2, SCD, SCHIP1, SCN11A, SCN3B, SCN4B, SCN5A, SCNN1A, SCOC, SCUBE3, SDC2, SDCBP, SEC11A, SEC14L2, SEC23A, SEC23IP, SEC24C, SEC62, SELENOI, SELENOT, SEMA3A, SEMA3D, SEMA3F, SEMA4B, SEMA4C, SEMA4D, SEMA4G, SEMA6A, SEMA6D, SENP5, SENP6, SEPTIN11, SERBP1, SERINC1, SERTAD2, SERTAD3, SESN1, SESN3, SESTD1, SET, SETD3, SETD5, SF1, SFRP1, SGCD, SGIP1, SGK1, SGMS1, SGPL1, SGPP1, SH2B3, SH3BGRL2, SH3BP4, SH3BP5L, SH3GL2, SH3PXD2A, SH3TC2, SHC1, SHCBP1, SHROOM3, SIAH1, SIAH2, SIM2, SINHCAF, SIPA1L2, SIRAL1, SIRAL2, SKIDA1, SKP1, SLAMF6, SLBP, SLC12A2, SLC12A5, SLC13A3, SLC14A1, SLC16A1, SLC16A12, SLC16A14, SLC16A2, SLC17A6, SLC1A2, SLC1A3, SLC20A1, SLC20A2, SLC24A3, SLC25A14, SLC25A18, SLC25A20, SLC25A24, SLC25A27, SLC25A3, SLC25A35, SLC25A44, SLC26A9, SLC2A1, SLC2A14, SLC2A3, SLC30A4, SLC31A1, SLC32A1, SLC35A4, SLC35A5, SLC35D2, SLC35F4, SLC35G1, SLC36A1, SLC37A1, SLC38A2, SLC38A9, SLC39A10, SLC39A9, SLC45A3, SLC4A10, SLC4A4, SLC68A1, SLC6A1, SLC6A4, SLC6A6, SLC7A1, SLC7A11, SLC7A2, SLC8A1, SLC9A6, SLC9A8, SLCO3A1, SLF2, SLFN13, SLITRK1, SLITRK6, SLMAP, SLX4, SMAD3, SMAD4, SMAD5, SMAD6, SMAD7, SMARCA4, SMARCAD1, SMARCC1, SMARCD1, SMARCD2, SMC1A, SMG1, SMG7, SMG8, SMIM14, SMIM3, SMURF1, SMURF2, SMYD5, SNAI1, SNAP23, SNAP25, SNAPC1, SNIP1, SNN, SNPH, SNRK, SNX16, SNX2, SNX27, SNX33, SOBP, SOCS1, SOCS2, SOCS4, SOCS5, SOCS6, SON, SORCS1, SORCS2, SORT1, SOWAHA, SOWAHC, SOX12, SOX13, SOX2, SOX4, SOX5, SP1, SP8, SPAG17, SPATA2, SPEN, SPIRE1, SPN, SPON1, SPRED1, SPRY4, SPRYD4, SPTBN2, SPTLC2, SPTLC3, SPTSSA, SPTSSB, SREK1IP1, SRPK1, SRPRA, SRR, SRRM4, SRSF1, SRSF11, SRSF4, SRSF6, SS18L1, SSBP2, SSH1, SSH2, SSR1, SSTR3, SSX2IP, ST8SIA3, ST8SIA4, STARD13, STAT3, STAU2, STC1, STIMATE, STK35, STK39, STK40, STRADB, STRBP, STRN, STX16, STX17, STX3, STX7, STXBP3, SUCO, SUFU, SULF1, SUN2, SUPT3H, SURF4, SUV39H1, SWT1, SYDE1, SYN2, SYNDIG1, SYNE1, SYNJ1, SYNM, SYNPR, SYPL1, SYS1, SYT1, SYT11, SYT7, SYT9, SYVN1, SZRD1, TAB2, TAB3, TACC1, TACC2, TAF4, TAF5, TAFA1, TBC1D1, TBK1, TBL1XR1, TBPL1, TBX1, TBX4, TBX5, TCAIM, TCEAL6, TCEAL7, TCF21, TDG, TDRD6, TEAD1, TEAD3, TECR, TEF, TENM1, TENM2, TENT2, TENT4A, TENT4B, TENT5A, TERF1, TESK2, TFAP2A, TFAP2B, TFAP2C, TFAP2D, TFAP4, TGFA, TGFBR1, TGFBR3, TGIF1, TGIF2, TGOLN2, THAP1, THRA, THRB, THSD4, TIMM17B, TLCD4, TLK1, TLL1, TLL2, TLN2, TLNRD1, TMC7, TMCC1, TMED5, TMED7, TMEFF2, TMEM121B, TMEM127, TMEM132D, TMEM168, TMEM183A, TMEM184B, TMEM236, TMEM255A, TMEM260, TMEM263, TMEM266, TMEM33, TMEM63B, TMEM65, TMEM87A, TMEM9B, TMOD1, TNFAIP3, TNFRSF11B, TNFSF4, TNRC6A, TNRC6B, TOB1, TOB2, TOMM22, TOP1, TOR2A, TP53INP1, TPD52, TPPP3, TPST1, TRAF3, TRAF6, TRAK2, TRAM1, TRAM1L1, TRAM2, TRAPPC14, TRAPPC6B, TRDMT1, TRERF1, TRHDE, TRIB1, TRIB2, TRIM2, TRIM33, TRIM67, TRIM71, TRIO, TRMT13, TRMT9B, TRPM6, TRPS1, TSC1, TSC22D1, TSC22D2, TSEN54, TSN, TSPAN12, TSPAN2, TSPAN3, TSPAN7, TSPOAP1, TSPYL2, TSSK2, TTF2, TTK, TTL, TTLL4, TTYH2, TUBB2A, TULP4, TUSC2, TXNDC15, TXNIP, TXNL1, UBA6, UBE2B, UBE2D1, UBE2F, UBE2G1, UBE2H, UBE2I, UBE2J1, UBE2K, UBE2L3, UBE2Q1, UBE2R2, UBE2V2, UBE2W, UBE2Z, UBE4B, UBN1, UBQLN1, UBQLNL, UBR3, UBR5, UBXN10, UBXN4, UGP2, UHRF2, ULK2, UNK, USP12, USP14, USP15, USP25, USP28, USP3, USP31, USP32, USP33, USP37, USP38, USP45, USP46, USP47, USP48, USP54, USP6, USP6NL, USP9X, UTP20, UTRN, UVRAG, VASH2, VAT1, VAX1, VCF1, VCPIP1, VPS13B, VPS26B, VPS37B, VPS4B, VPS54, VSNL1, WAPL, WARS1, WASHC4, WBP11, WDFY3, WDR20, WDR26, WDR37, WDR47, WDR55, WDTC1, WEE1, WIPF1, WIPF2, WIPI2, WNK3, WNT1, WNT10B, WNT3A, WNT7A, WRNIP1, WSB1, WTAP, WWC1, WWC3, WWP1, WWP2, XKR6, XKR8, XPO4, XTBD1, XYLT2, YEATS2, YES1, YIPF4, YOD1, YPEL2, YPEL3, YTHDC1, YTHDF3, YWHAB, YWHAG, YWHAH, YWHAQ, ZBTB10, ZBTB18, ZBTB21, ZBTB39, ZBTB46, ZBTB47, ZBTB5, ZBTB7A, ZBTB9, ZC3H15, ZC3H3, ZC3H6, ZCCHC14, ZCCHC2, ZCCHC24, ZCCHC3, ZDHHC17, ZDHHC21, ZEB1, ZEB2, ZER1, ZFAND3, ZFAND6, ZFC3H1, ZFHX4, ZFPM2, ZFYVE26, ZHX1, ZHX3, ZIC4, ZMYM2, ZMYND11, ZNF275, ZNF280B, ZNF287, ZNF318, ZNF354A, ZNF362, ZNF385A, ZNF385B, ZNF420, ZNF445, ZNF512, ZNF512B, ZNF532, ZNF558, ZNF569, ZNF583, ZNF608, ZNF622, ZNF644, ZNF654, ZNF655, ZNF691, ZNF710, ZNF740, ZNF76, ZNF800, ZNF804A, ZNF827, ZNRF2, ZRANB1, ZRANB2, ZSCAN29, ZSWIM3

Column: 13567_2015_172_MOESM10_ESM.xls-Additional_file_10-Unnamed_9
Genes (90): ADGRB1, ADGRL1, AGO1, AKAP6, ANKFY1, APP, ARCN1, ARID1A, ATAT1, ATP1A3, ATP6V1F, CA10, CADM4, CAMK2D, CARMIL3, CDC42, CHKB, CORO2B, CPEB4, CPNE6, DAB2IP, DLG2, EPHB2, FAM53B, FMNL3, GATAD2B, GNB3, GOLGA7, HCN4, HIC2, HIPK1, HOXB5, IKZF4, KCNN3, KDM2A, KIAA1328, KIF1B, LPCAT3, LRFN5, LRRC15, LUZP1, MED13L, MIEF1, MSI1, NFATC3, NR1D1, PAK6, PALM2AKAP2, PARPBP, PCDH10, PCDH9, PCDHA1, PCDHA10, PCDHA11, PCDHA12, PCDHA13, PCDHA2, PCDHA3, PCDHA4, PCDHA5, PCDHA6, PCDHA7, PCDHA8, PCDHAC1, PCDHAC2, PITPNA, PRKAR2A, PRX, PTPRE, RAB14, RAE1, RANBP10, RETREG3, RIC8B, SEC24C, SETD5, SF1, SGMS1, SLC16A2, SLC8A1, SMG7, SOX13, SPATA2, SSBP2, SYNM, TEAD1, TECR, THRA, TMED5, ZNF385A
